Source: Rummagene, which extracts columns of genes from supplementary tables. Genes are given as human symbols even where the study used another organism, and not in the table's order.

Genes (18): AOPEP, CALCR, COPZ2, CTDSP1, CTDSP2, CTDSPL, DALRD3, EGFL7, EVL, GABRE, HNRNPK, MCM7, MEST, R3HDM1, SLIT2, SLIT3, SMC4, TRPM1
Column: 1471-2164-10-218.nxml--Host_gene; 1471-2164-10-218-S5.xls-Sheet1-Host_Gene
Caption: ask whether intronic miRNAs have consistent expression profiles compared with their host genes. Here **1**  Intronic miRNAs and their corresponding host genes show significantly correlated expression profilesMESTEVLEGFL7GABRECTDSP2MCM7R3HDM1C9orf3COPZ2TRPM1CTDSP1SMC4SLIT3CALCRSLIT2DALRD3HNRPKCTDSPL

Genes (889): AAK1, ABCA1, ABCB7, ABCC10, ABCD1, ABCE1, ABCG1, ABHD17B, ABHD2, ABL1, ACIN1, ACOX1, ACSL4, ACTN1, ACTN4, ACVR1, ACVR2B, ADAMTS3, ADAMTS5, ADCY1, ADCY6, ADCY9, ADGRA2, ADGRL1, ADM, ADNP, AGFG1, AGR2, AGRN, AHCYL1, AHNAK, AK2, AKAP1, AKAP11, AKAP13, AKAP7, AKT3, ALDH1A2, AMOTL2, ANK1, ANK3, ANKHD1, ANKRA2, ANKRD17, ANKRD28, ANKS1B, ANXA7, AP1S2, AP3D1, API5, APP, ARB2A, ARF4, ARFGEF1, ARFIP2, ARHGAP1, ARHGAP12, ARHGAP17, ARHGAP29, ARHGAP5, ARHGEF12, ARHGEF6, ARID1A, ARID3A, ARID3B, ARIH2, ARK2N, ARL15, ARL8B, ARNT, ARPC5, ASAP1, ASAP2, ASB13, ASF1A, ATF1, ATG5, ATP1B1, ATXN1, AUH, AVL9, B4GALT2, BACE1, BACH2, BCAP29, BCKDHA, BCL11A, BCL11B, BCL2L2, BCL7A, BCOR, BDNF, BICD2, BNC2, BNIP3L, BRWD1, BTG2, C2CD2, C6orf120, CADM1, CALD1, CALM1, CALU, CAMSAP2, CAMTA1, CAPN15, CAPRIN1, CARM1, CAST, CAV1, CBFA2T3, CCDC28A, CCDC88A, CCDC92, CCN2, CCND1, CCND2, CCNJ, CCSER2, CD164, CD47, CD69, CDC14B, CDC25A, CDC25B, CDC42BPA, CDC42BPB, CDH11, CDH13, CDH2, CDIP1, CDK14, CDK19, CDK5R1, CDK6, CDR2L, CDYL, CEBPA, CELF2, CELSR2, CEP170, CEP350, CEP57, CGGBP1, CHD7, CHKA, CHMP2B, CHN2, CKAP4, CLASP1, CLASP2, CLCF1, CLDND1, CLIC4, CLIP1, CLIP4, CLOCK, CNN1, CNN3, CNOT7, CNOT8, CNTNAP1, COIL, COL4A1, COL4A2, COL5A1, COPS8, COQ10B, CORO1C, CPEB1, CPEB3, CPSF6, CREB3L2, CREBZF, CRIM1, CRK, CRYBG3, CSF1, CSNK1A1, CSNK1G3, CTCF, CTDSP2, CTDSPL, CTNS, CXCL12, CXCL5, CXCR4, CYLD, CYRIA, DAG1, DALRD3, DBT, DCAF7, DCBLD2, DCP2, DDI2, DDX19A, DDX3X, DENND10, DENND4C, DENND5A, DERL2, DGCR2, DIP2C, DKK3, DLC1, DLG3, DMD, DMRT1, DMXL1, DNAJA3, DNAJC13, DND1, DNMT3B, DOCK1, DOLPP1, DPYSL2, DRAM1, DSC2, DST, DSTYK, DUSP1, DUSP3, DVL3, DYNC1I1, E2F3, EDEM3, EDNRB, EFEMP1, EFNA1, EIF3J, EIF4B, ELAVL1, ELF2, ELF5, ELK3, ELL2, ELOVL4, ELOVL5, EMP2, ENAH, ENSA, ENY2, EOGT, EPAS1, EPB41, EPHA2, EPHA3, EPS8, EPS8L2, ERBB3, ERBB4, ERC2, ERG, ERLIN1, ERP44, ESR1, ETV5, EVI5, EXT1, EZH2, EZR, F11R, FAM114A1, FAM13B, FAM222B, FAM53B, FANCI, FAP, FAT2, FBN1, FBXL5, FBXO3, FBXO41, FBXW7, FERMT2, FGD1, FGF12, FGF2, FGFR3, FHL2, FILIP1L, FLOT2, FLRT2, FMR1, FNBP4, FNDC3B, FOSL1, FOXD1, FOXG1, FSTL1, FUBP1, FUT4, FXR1, FXR2, FZD5, FZD7, G3BP2, GAD1, GAS2L1, GFPT2, GID4, GIT2, GJA1, GNG12, GNPTAB, GOLGA3, GOLGA4, GOLM1, GPBP1L1, GPM6B, GPN1, GRHL2, GRK2, GSE1, H3-3A, HABP4, HBEGF, HCCS, HDAC4, HDLBP, HEXIM1, HHEX, HIC2, HIF1A, HIPK2, HIPK3, HIRA, HLCS, HMGA2, HMGB2, HMGN2, HNRNPA1, HNRNPF, HNRNPH2, HNRNPU, HNRNPUL2, HOXA5, HOXA9, HOXD13, HOXD4, HS3ST1, HSPB7, IGF1, IGF2BP2, IGF2BP3, IGF2R, IGFBP3, IGLL1, IGSF3, IKZF1, IL13, IL6ST, IMPA1, ING1, INPP5B, INTS6, IP6K1, IQGAP2, IRF4, IRX5, ITCH, ITGA6, ITGA7, ITGAV, ITSN1, JADE1, JUN, KAT2B, KCNB1, KCNJ12, KCNMA1, KCTD9, KDM2A, KDM5B, KDM6A, KIF1C, KIF21B, KIF23, KIF2A, KIF3B, KLF9, KLHL2, KLHL24, KMT2A, KPNB1, LAMC1, LAMP2, LAPTM4A, LARP1, LARP4B, LBR, LCP1, LDAH, LDLRAD4, LEF1, LEFTY1, LGALS1, LHFPL2, LHFPL6, LIF, LIMA1, LIMD2, LIMK2, LIN28A, LIN7C, LITAF, LMO2, LOX, LOXL1, LPAR6, LPCAT4, LPIN1, LPP, LRIG1, LRP12, LRRC1, LRRFIP2, LUC7L2, LZTS1, M6PR, MAF, MAFB, MAN1A1, MAN1A2, MAP1B, MAP4K3, MAP4K4, MAPRE3, MARCKS, MARK3, MAX, MBNL2, MDFIC, MED13L, MEF2D, MET, METAP1, MFHAS1, MGA, MGAT4B, MICAL2, MIEF1, MINDY2, MINK1, MITF, MKLN1, MMP23B, MPC1, MREG, MSL2, MSN, MSTN, MSX2, MTCL1, MTMR12, MYB, MYBL1, MYCBP2, MYH9, MYLK, MYO10, MYO1B, MYO5A, NAGK, NALF2, NAMPT, NAV2, NAV3, NCALD, NCOA1, NDEL1, NDST1, NEFM, NET1, NF1, NFATC3, NFE2L2, NFIB, NFYA, NID2, NIPBL, NKAPD1, NKIRAS2, NLK, NMT2, NOTCH1, NOTCH2, NPLOC4, NPTN, NR2F2, NR3C1, NR4A3, NRF1, NRIP1, NRP1, NRP2, NSG1, NUAK1, NUP160, NUP210, NUP50, OCRL, OGN, ONECUT2, OSBPL8, OSMR, OXR1, OXSR1, PAK5, PALLD, PAPOLA, PAX6, PBX1, PCDH17, PCDHA2, PCGF3, PDCD4, PDE4B, PDGFRA, PDS5A, PDS5B, PFN2, PGAM1, PGBD5, PGRMC2, PHC2, PHF1, PHF20, PHF3, PHTF2, PIK3C2B, PIKFYVE, PIM1, PIP5K1C, PITX3, PKD2, PKIA, PKNOX1, PLA2G15, PLAA, PLAGL1, PLAGL2, PLCB4, PLEKHG3, PLEKHM1, PLK2, PLOD2, PLP1, PLPP3, POLQ, POLR2D, POM121, POU3F2, PPM1F, PPP1R12A, PPP1R14B, PPP1R16B, PPP1R9A, PPP2R1B, PPP3CA, PPP6R1, PPP6R2, PRDM1, PRDM4, PRKACB, PRKAG2, PRKAR2B, PRKCA, PROSER1, PRP4K, PRR16, PRR3, PSD3, PTBP1, PTBP3, PTER, PTK2, PTK2B, PTPN13, PTPRD, PTPRF, PTPRR, PUM1, PUM2, PXDN, QKI, QSOX1, RAB27A, RAB35, RAB38, RAB3IL1, RAB5B, RAB8B, RAC1, RAD17, RAI14, RALGDS, RALGPS1, RANBP10, RANBP2, RASGRP1, RBFOX2, RBM15B, RBM38, RECK, REEP1, RETREG2, RFX5, RGL1, RGPD5, RGS16, RGS3, RHOC, RHOQ, RIMBP2, RIN2, RLF, RMND5A, RND3, RNF11, RNF138, RNF144A, RNF2, RNF44, RNF6, RNMT, ROBO1, RPS6KA1, RPS6KA3, RPS6KA5, RPUSD2, RRBP1, RRP1B, RSBN1, RSRC2, RSRP1, RTN3, RUNX1, RUNX1T1, RXRA, S100PBP, SACS, SAFB, SAFB2, SASH1, SATB1, SATB2, SCAF11, SCAF4, SCAF8, SCARB2, SCML1, SCN3A, SCN5A, SCRN1, SCYL3, SDC1, SDC2, SDHC, SEC14L1, SEC23A, SEC24D, SEL1L, SEMA4D, SEMA6A, SENP2, SENP5, SEPTIN11, SEPTIN5, SEPTIN6, SERTAD2, SETD2, SFPQ, SFSWAP, SGCD, SGPL1, SH3BP4, SH3GL2, SHANK2, SHB, SHC1, SHOX2, SINHCAF, SIPA1L3, SIRAL2, SLC12A2, SLC16A2, SLC16A6, SLC1A1, SLC1A4, SLC23A2, SLC25A1, SLC25A14, SLC25A15, SLC31A1, SLC31A2, SLC39A1, SLC4A7, SLC5A3, SLC5A6, SLC6A6, SLC7A8, SLF2, SLTM, SMAD3, SMARCA1, SMARCA5, SMARCC1, SMARCD2, SMPD3, SMURF1, SNAP23, SNN, SOCS5, SON, SORT1, SOX11, SOX4, SOX9, SP1, SPARC, SPEN, SPHK2, SPTBN1, SQSTM1, SRCAP, SRGAP2, SRPK1, SRR, SRSF1, SRSF10, SRSF11, SRSF2, SRSF3, SSBP2, SSBP3, SSX2IP, STARD8, STAT5B, STC1, STEAP3, STK38L, STMN1, STX6, SULF1, SUN2, SUZ12, SYDE1, SYNC, SYNJ1, SYT1, SYT5, SZRD1, TACC2, TAF4, TAF5, TAL1, TBC1D1, TBC1D9, TBX2, TCF12, TCF3, TCF7, TDG, TEAD1, TENM1, TENT5C, TES, TFAP2A, TFDP1, TFDP2, TGFBI, TGFBR2, TGIF1, TGOLN2, TIA1, TIAL1, TIAM1, TIGAR, TIMP2, TIMP3, TIPARP, TJP1, TLCD3A, TLE4, TLK1, TMCC1, TMED2, TMED9, TMEM127, TMEM131L, TMEM168, TMEM184B, TMEM255A, TMEM33, TMEM47, TMEM9B, TMSB10, TNFAIP1, TNFRSF11B, TNFRSF12A, TNFRSF1B, TNKS, TNPO1, TNPO3, TNRC6B, TOMM70, TOP1, TOP2B, TOPORS, TOX, TOX3, TPBG, TRAF4, TRAFD1, TRAK2, TRAM2, TRIM2, TRIM33, TRIO, TRIP10, TRIP11, TSC22D2, TSLIG3A, TSPAN9, TTLL12, TUBB, TUBB2A, TWF1, U2SURP, UBE2H, UBE2W, UBE2Z, ULK1, ULK2, USP15, VAT1, VAV1, VDAC1, VIM, VLDLR, VMP1, VPS37B, VRK3, WDFY3, WDR1, WEE1, WIPF1, WNT5A, WNT5B, WNT7A, XPO4, XYLT2, YES1, YOD1, YPEL5, YWHAZ, ZBTB18, ZBTB38, ZBTB5, ZBTB7A, ZC3H7B, ZCCHC14, ZCCHC24, ZEB1, ZEB2, ZFP36L1, ZFP36L2, ZFPM2, ZFX, ZFYVE21, ZFYVE26, ZIC1, ZMYM2, ZNF281, ZNF302, ZNF365, ZNF423, ZNF444, ZNF512B, ZNF518A, ZNF532, ZNF609, ZNF629, ZNF652, ZNF706, ZYX, ZZZ3
Column: 1471-2164-10-218-S1.xls-sheet1-TS4_1_Target_Gene
Caption: expression profiles. We first examined the pairs of miRNAs and predicted targets from TargetScan 4.**1**  Additional file 1Significantly correlated microarray probe pairs. Significantly correlated microarray probe pairs, predicted by TargetScan 4.1. Pearson correlation coefficients, p-values and Benjamini and Hochberg adjusted p-values are listed  Click here for file

Genes (294): ABHD5, ACAA2, ADAM9, ADAR, ADIPOR2, AGTR1, AHR, AK2, ALDH9A1, ANKRD27, ANXA8, AP1M2, APEX2, ARAF, ARCN1, ARF3, ARF4, ARFIP1, ARHGAP29, ARHGEF1, ARHGEF18, ARHGEF3, ARPC1B, ATP6V0E1, AXL, B4GALT1, BAZ1A, BCL2, BCL6, BDNF, BLCAP, BTG3, C1QBP, C9orf78, CAND1, CAP1, CAV1, CCN1, CCN2, CD164, CD24, CD59, CD83, CDC14B, CDK14, CDK4, CDK6, CEBPA, CEMIP2, CENPF, CERS2, CHST11, CHSY1, CLCN3, CLDND1, CLOCK, CPNE3, CREB3L2, CSF1, CTDSP1, CTDSP2, CTNND1, CXCL12, CYB5R4, CYP1B1, DCTD, DDX5, DEPDC1, DFFB, DHCR24, DHX15, DMTF1, DNAJC1, DNM2, DVL2, E2F1, E2F3, ECI2, ELF4, ELOVL1, ELOVL5, EML4, EPB41L4B, ERBB2, ERBB3, ERG, ESR1, EYA4, EZH2, F11R, FAM13B, FBLN2, FBXW11, FCHO2, FSTL1, FYCO1, G3BP1, G6PD, GAS2L1, GCFC2, GCH1, GJA1, GLTP, GNAI3, GNG10, GPSM2, GSN, GTPBP8, H3-3B, H3C11, H3C2, HADH, HADHB, HDAC4, HEBP2, HERPUD1, HMGA2, HOXA1, HOXA7, HPS4, HSPA14, HTATIP2, IFRD2, IFT52, INPP5F, INSIG2, IP6K2, IQGAP1, ITGB1, ITPRID2, JAK2, KANK1, KATNA1, KIF23, KIF2A, KIT, KLHL12, KRAS, LAMC1, LAMC2, LASP1, LDLRAP1, LIN28A, LIN7C, LITAF, LMNB1, LRRC1, LUC7L2, LZTFL1, MAFB, MAN2A1, MAPK14, MAPK1IP1L, MAPK7, MDFIC, MED28, MICA, MKRN1, MMD, MPHOSPH9, MTMR12, MTMR6, MTX1, MXD4, MYBL1, MYCN, MYH9, NAA15, NCOA3, NEK9, NELFCD, NETO2, NF2, NFIC, NIN, NIPSNAP2, NME4, NOTCH1, NRAS, NUP58, OAT, OSBPL8, PAPSS2, PARP16, PBK, PDCD4, PGM1, PGRMC2, PHC2, PLAG1, PLEKHB2, PLOD3, PLP2, PODXL, POGK, POLR2K, POLR3G, POM121, POU4F2, PRC1, PTBP1, PTBP2, PTEN, PTPN12, PTTG1IP, RAB11FIP2, RABGAP1L, RABL2A, RABL2B, RARG, RB1, RBMS1, RELA, RNF138, RNPEPL1, RPIA, RYK, SDC4, SEC11A, SEPTIN2, SERP1, SERPINB5, SERPINB6, SH2D4A, SHLD2, SHTN1, SLC16A1, SLC17A5, SLC22A5, SLC35F6, SLC44A1, SLC7A6, SMAD1, SMAD5, SMC1A, SMCO4, SNAI2, SP1, SRF, SRSF9, STK4, STOM, STX10, STX11, STX2, SUCLG2, SWAP70, SYNGR2, SYPL1, TAGLN2, TARBP1, TBC1D2, TDP1, TEAD1, TFAP4, TGFBR2, THBS1, TIMP3, TJP2, TLCD3A, TLN1, TMBIM1, TMEM14A, TMEM9B, TMSB4X, TNFAIP1, TNFRSF21, TNS4, TOM1L1, TPM1, TPM4, TPPP3, TRAPPC3, TRIM2, TRIM29, TRIP11, TSC22D4, TSKU, TSPAN4, TUBA1A, TUSC2, TWF1, USP1, USP12, USP48, UST, UTRN, VAMP3, VPS26A, WDR82, XPO6, ZCCHC24, ZNF226, ZNF264
Column: 1471-2164-10-218-S4.xls-sheet1-TarBase_Gene
Caption: correlations of the paired expression profiles using miRNA-target pairs listed in TarBase (Additional file **4**)  Additional file 4Probe-probe correlations for experimentally supported miRNA-target pairs in TarBase. Significantly correlated microarray probe pairs, data taken from Tarbase version 4. Pearson correlation coefficients, p-values and Benjamini and Hochberg adjusted p-values are listed  Click here for file

Genes (316): ABHD5, ACAA2, ADAM9, ADAR, ADIPOR2, AGTR1, AHR, AK2, ALDH9A1, ANKRD27, ANXA8, AP1M2, APEX2, ARAF, ARCN1, ARF3, ARF4, ARFIP1, ARHGAP29, ARHGEF1, ARHGEF18, ARHGEF3, ARPC1B, ATAT1, ATP6V0E1, AXL, B4GALT1, BAZ1A, BCL2, BCL6, BDNF, BLCAP, BTG3, C1QBP, C1orf56, C9orf78, CAND1, CAP1, CAV1, CCN1, CCN2, CD164, CD24, CD59, CD83, CDC14B, CDK14, CDK19, CDK4, CDK6, CEBPA, CEMIP2, CENPF, CERS2, CHST11, CHSY1, CLCN3, CLDND1, CLOCK, CNOT6, CPNE3, CREB3L2, CSF1, CTDSP1, CTDSP2, CTNND1, CXCL12, CYB5R4, CYP1B1, DCTD, DDX5, DEPDC1, DFFB, DHCR24, DHX15, DMTF1, DNAJC1, DNM2, DVL2, E2F1, E2F3, ECI2, ELF4, ELOVL1, ELOVL5, EML4, ENDOD1, EPB41L4B, ERBB2, ERBB3, ERG, ESR1, EYA4, EZH2, F11R, FAM13B, FBLN2, FBXW11, FCHO2, FSTL1, FYCO1, G3BP1, G6PD, GAS2L1, GATD3, GCFC2, GCH1, GJA1, GLTP, GMCL1, GNAI3, GNG10, GPSM2, GSN, GTPBP8, H3-3B, H3C11, H3C2, HADH, HADHB, HDAC4, HEBP2, HERPUD1, HES1, HMGA2, HOXA1, HOXA7, HPS4, HSPA14, HTATIP2, IFRD2, IFT52, INPP5F, INSIG2, IP6K2, IQGAP1, ITGB1, ITPRID2, JAK2, KANK1, KATNA1, KIF23, KIF2A, KIT, KLHL12, KLHL24, KRAS, LAMC1, LAMC2, LASP1, LDLRAP1, LIMCH1, LIN28A, LIN7C, LITAF, LMNB1, LRRC1, LUC7L2, LZTFL1, MAFB, MAGT1, MAN2A1, MAPK14, MAPK1IP1L, MAPK7, MDFIC, MED28, MICA, MKRN1, MMD, MPHOSPH9, MTMR12, MTMR6, MTX1, MXD4, MYBL1, MYCN, MYH9, NAA15, NCOA3, NECAP2, NEK9, NELFCD, NETO2, NF2, NFIC, NIN, NIPSNAP2, NME4, NOTCH1, NRAS, NUP58, OAT, OSBPL8, PAPSS2, PARP16, PARP8, PBK, PDCD4, PGM1, PGRMC2, PHC2, PLAG1, PLEKHB2, PLOD3, PLP2, PODXL, POGK, POLR2K, POLR3G, POM121, POU4F2, PPP1R13L, PRC1, PTBP1, PTBP2, PTEN, PTPN12, PTTG1IP, RAB11FIP2, RABGAP1L, RABL2A, RABL2B, RARG, RB1, RBM47, RBMS1, RELA, RNF138, RNPEPL1, RPIA, RYK, SDC4, SEC11A, SERP1, SERPINB5, SERPINB6, SH2D4A, SHLD2, SHTN1, SLC16A1, SLC17A5, SLC22A5, SLC35F6, SLC44A1, SLC50A1, SLC7A1, SLC7A6, SMAD1, SMAD5, SMC1A, SMCO4, SNAI2, SP1, SPDL1, SRF, SRSF9, STK4, STOM, STX10, STX11, STX2, SUCLG2, SYNGR2, SYPL1, TAGLN2, TARBP1, TBC1D2, TDP1, TEAD1, TEX30, TFAP4, TGFBR2, THBS1, TIMP3, TJP2, TLCD3A, TLN1, TMBIM1, TMEM109, TMEM14A, TMEM248, TMEM9B, TMSB4X, TNFAIP1, TNFRSF21, TNS4, TOM1L1, TPM1, TPM4, TPPP3, TRAPPC3, TRIM2, TRIM29, TRIP11, TSC22D4, TSKU, TSPAN4, TUBA1A, TUBB6, TUSC2, TWF1, USP1, USP12, USP48, UST, UTRN, VAMP3, VPS26A, VPS37C, WDR82, XPNPEP3, XPO6, ZCCHC24, ZNF226, ZNF264
Column: 1471-2164-10-218-S4.xls-sheet1-HGNC_Symbol

Genes (798): AARS1, ABAT, ABCA2, ABCA3, ABCE1, ABHD2, ABRAXAS2, ACLY, ACTN1, ACTR1A, ACTR2, ACTR3, ADAM17, ADAM9, ADAMTS3, ADCY1, ADD1, ADD2, ADD3, ADGRG2, ADK, ADM, AGPAT1, AHR, AKAP1, AKAP12, ALDH1A3, ALDH5A1, ALDH9A1, ANGPT1, ANK3, ANPEP, ANXA11, ANXA2, ANXA4, ANXA7, AP2B1, AP3D1, APBB2, APC, ARF3, ARF4, ARHGAP35, ARHGEF11, ARHGEF5, ARHGEF6, ARHGEF7, ARID4A, ARL3, ARL4A, ARNT2, ARPC1A, ASCL1, ATF2, ATM, ATP1B1, ATP2B1, ATP5MC1, ATP5MC2, ATP6V0C, ATP6V1A, ATP6V1B2, ATP7A, ATXN1, AUH, AVL9, AXIN1, AXL, B4GALT1, BAAT, BAMBI, BCL2, BCL2L2, BCL7A, BCL9, BET1, BHLHE40, BIN1, BLMH, BMPR2, BNC1, BNIP2, BRPF1, BTG3, BZW1, CA8, CACNB2, CALR, CAMK2G, CAP1, CAPN1, CAPZA1, CASC3, CBLB, CBX1, CCDC6, CCNI, CCT5, CD151, CDC25A, CDC27, CDC34, CDH2, CDH4, CDH5, CDK13, CDK18, CDK2, CDK5R1, CDR2, CEBPG, CEBPZ, CELF1, CELF2, CELSR2, CENPB, CFL1, CHD4, CHKA, CHMP1A, CIC, CITED2, CKAP4, CKS2, CLCN3, CLCN5, CLK2, CNBP, CNTN1, CNTNAP1, COG2, COIL, COL11A1, COL11A2, COL15A1, COL16A1, COL17A1, COL1A1, COL1A2, COL5A1, COL6A3, COL7A1, CORO2A, COX5A, COX6A1, COXFA4, CRAT, CREB1, CREB5, CRK, CSE1L, CSNK2A1, CSNK2A2, CTBP1, CTCF, CTDSPL, CTNNB1, CTNND1, CTNND2, CUL2, CUL3, CUL4A, CUL5, CX3CL1, CXCL12, CXCL5, CYP24A1, DAG1, DAP, DAPK1, DAZAP2, DCHS1, DCLK1, DDX17, DDX3X, DDX6, DEK, DENND2B, DGCR2, DGKD, DGKZ, DLAT, DLG3, DLX2, DNAJC7, DNMT1, DOCK1, DOCK3, DOK1, DPF1, DPF2, DPYD, DPYSL3, DR1, DSC2, DUSP1, DUSP2, DUSP9, DVL3, DYRK1A, DYRK2, EDEM1, EEA1, EFNB1, EGR3, EIF1AX, EIF2B5, EIF2S1, EIF2S2, EIF2S3, EIF4A2, EIF4B, EIF4E, EIF4G2, EIF5, ELAVL1, ELF4, ELK4, ELL2, ELOC, EMD, EMP1, EMP2, EP300, EPAS1, EPB41L1, EPHA1, EPHA3, EPHA4, EPHA5, EPHB3, EPHB6, EPS8, ERBB3, ERBB4, ESM1, ESR1, ESRRA, ETV4, EXT1, EXTL1, EXTL2, F2RL2, FABP3, FAM13C, FAM3C, FAM53B, FAP, FBLN2, FBN2, FERMT2, FEZ2, FGD1, FGF1, FGF2, FGF9, FGFR3, FHL1, FKBP2, FKBP4, FKBP5, FLI1, FLOT2, FMR1, FOXA1, FOXD1, FOXF2, FOXG1, FRK, FST, FSTL1, FXR1, FXR2, GADD45A, GATA6, GBF1, GCH1, GCLC, GDI1, GDI2, GET3, GFI1, GJB1, GK, GLRB, GLUD1, GNA13, GNAI2, GNAI3, GNAS, GOLGA1, GOT1, GPC3, GPD1L, GRB7, GRK5, GRM1, GSE1, GTF2B, GTF2I, GTF3C2, GTPBP1, H1-0, H2AX, H3-3B, HADH, HADHA, HAS2, HELZ, HERC3, HES1, HIF1A, HMGB1, HMGN3, HNRNPA0, HNRNPL, HNRNPM, HNRNPU, HSF2, HSPA2, HSPA9, HSPG2, HTATSF1, HTT, HYOU1, IER2, IFI30, IKZF1, IL11, IL12B, IL13, IL1A, IL1R1, IL6ST, ILF3, INA, INPP5A, INPP5B, INSR, IP6K1, IPO5, IQGAP1, IQGAP2, IRAK1, IRF4, ITGA3, ITGB3BP, ITK, ITPK1, ITPKC, ITPR2, ITPRID2, JAG1, JMJD1C, JRKL, KAT2B, KAT6A, KCNH2, KCNJ12, KCNK1, KCNMA1, KDELR1, KHNYN, KHSRP, KIAA0040, KIF23, KIF3B, KIF5B, KITLG, KLF5, KPNA1, KPNA3, KPNA4, LAMP1, LBR, LDHA, LHFPL2, LHX2, LIFR, LIMK2, LMAN1, LMO1, LMO2, LMO4, LMOD1, LNPEP, LPAR6, LPGAT1, LPIN1, LRP1, LRP8, LRRC17, LSM1, LYST, MADD, MAML1, MAP2K4, MAP2K5, MAP3K12, MAP3K14, MAP3K3, MAP3K5, MAP3K8, MAP4K5, MAP7, MAPK14, MAPK9, MAPKAPK2, MAPRE1, MAPRE2, MAPRE3, MAPT, MARK3, MATN2, MATN3, MATR3, MBTPS1, MDFI, MECOM, MED1, METAP1, MGAT2, MKNK1, MKRN3, MLF1, MLF2, MLLT10, MLLT3, MMD, MMP15, MN1, MPHOSPH9, MSN, MTHFD2, MTM1, MTMR2, MTMR3, MTOR, MYH10, MYO1C, MYO1E, MYT1, NACA, NAMPT, NASP, NCK1, NCOR2, NDN, NDST2, NEDD4, NEDD9, NEK4, NELL2, NEO1, NFATC1, NFATC3, NFKB1, NGFR, NME4, NOMO1, NOVA1, NPAS2, NPC1, NPEPPS, NPTX1, NPY, NR1H3, NR2C2, NR2F2, NR2F6, NR4A1, NR4A2, NR4A3, NR5A2, NRF1, NRGN, NRIP1, NSMAF, NTRK3, NUMA1, NUMB, NUP153, NUP160, OCRL, ODF2, OGT, OLR1, OSMR, PABPC4, PAFAH1B2, PAK2, PAPOLA, PARG, PAX8, PCGF2, PDAP1, PDCD4, PDE4B, PDK4, PDXK, PER2, PEX13, PHKG2, PHLDA1, PIEZO1, PIK3R1, PIM2, PIP4K2B, PIP5K1A, PITPNB, PITX2, PKD1, PKD2, PKIA, PKN2, PKP4, PLAG1, PLCG1, PLCL1, PLD1, PLEC, PLOD2, PLP2, PLS1, PLXNB1, PMAIP1, PMP22, PNN, PNRC1, POLD3, POLR2D, POLR3F, POLR3G, POU3F2, POU4F1, POU4F2, PPARA, PPARD, PPFIA1, PPIC, PPIF, PPM1A, PPM1D, PPM1F, PPM1G, PPP1R10, PPP1R11, PPP1R2, PPP2R2A, PPP2R5D, PPP2R5E, PPP3CB, PPP3R1, PRDM2, PROX1, PRP4K, PRPS1, PRPS2, PRRX1, PSMD7, PSME3, PSME4, PTDSS1, PTEN, PTGER3, PTGER4, PTGS2, PTH, PTN, PTP4A1, PTPA, PTPN11, PTPN18, PTPN2, PTPN21, PTPRF, PTPRM, PTPRR, PTPRZ1, PUDP, PXN, RAB1A, RAB35, RAB40B, RABIF, RAD9A, RAF1, RAG1, RALBP1, RALGPS1, RANBP2, RARB, RASSF2, RBL1, RBM39, RBM5, RBPMS, RCAN2, RCN1, RCN2, RGS16, RHOG, RNF103, RNF144A, RNF2, RNF5, ROR1, ROR2, RPGR, RPIA, RPL28, RPN2, RPS6KA3, RPS6KB1, RRAD, RREB1, RRM1, RTN1, RUNX1T1, RXRA, RXRB, RYK, SAFB, SAFB2, SALL1, SCAF11, SCAMP2, SCAMP3, SCARB2, SCG2, SCN9A, SCRN1, SEC14L1, SEC23A, SEC24C, SEC61B, SEC62, SEMA3A, SEMA3B, SEMA3F, SEMA4D, SEMA5A, SEPTIN6, SEPTIN7, SERTAD2, SET, SETDB1, SFPQ, SFSWAP, SGCG, SH3GL2, SHC1, SHROOM2, SKI, SLC10A3, SLC1A5, SLC25A16, SLC29A1, SLC2A1, SLC2A3, SLC30A3, SLC31A1, SLC33A1, SLC35A1, SLC39A14, SLC4A4, SLC7A6, SMAD1, SMAD4, SMAD5, SMAD7, SMARCA1, SMARCA2, SMARCA4, SMARCB1, SMARCC1, SMARCD1, SMARCD2, SMC1A, SMYD5, SNRK, SNTA1, SNX17, SOAT1, SOCS1, SP1, SPCS2, SPI1, SQSTM1, SRF, SRPK1, SRPK2, SRSF11, SRSF3, SRSF7, SRSF9, SS18, SSRP1, ST6GAL1, STAC, STAG1, STAM, STARD8, STAT5A, STIM1, STXBP3, SUZ12, SYNJ2, SYP, SYT11, SYT5, TAC1, TAF15, TAF5, TAGLN, TAGLN2, TCF20, TCF3, TCF4, TDG, TFDP2, TFPI2, TFRC, TGFB2, TGFBI, TGFBR3, THBS3, THY1, TJP2, TLE4, TLK2, TLN2, TMBIM6, TMED1, TMEFF1, TNFRSF11B, TNFRSF1B, TNFRSF8, TNFSF4, TNK2, TNPO1, TOB1, TOB2, TOMM34, TPD52, TRAF4, TRAM1, TRAM2, TRAPPC10, TRIP11, TSG101, TSNAX, TUT4, TWF1, TXN2, TXNIP, UBE2D3, UBE2K, UBE2N, UBE2V1, UBE3A, UBE4A, UBXN4, UCHL3, UCP3, USP11, USP14, USP7, USP8, USP9X, UVRAG, VAT1, VCL, VDR, VGF, VGLL4, WASF1, WEE1, WNT5A, YAF2, YES1, YWHAB, YWHAE, ZBTB18, ZBTB5, ZFP36L2, ZFYVE26, ZIC1, ZMYND11, ZMYND8, ZNF146, ZNF148, ZNF212, ZNF518A, ZNF592, ZNF638, ZNF76, ZYX
Column: 1471-2164-10-218-S3.xls-Sheet1-Human_target
Caption: is expected because GenMiR++ takes TargetScanS's results as the input data source (Additional file **3**)  Additional file 3Probe-probe correlations for GenMiR++ predicted miRNA-target pairs. Significantly correlated microarray probe pairs, data taken from GenMiR++. Pearson correlation coefficients, p-values and Benjamini and Hochberg adjusted p-values are listed  Click here for file

Paper: PMC2686738 (part 1 of 2)
